Paper: PMC13691115
Gene lists read by software from the paper's tables and supplementary files (Rummagene). Names were converted to human gene symbols, whatever the organism studied; row order is not kept.

Column: 41419_2026_9107_MOESM1_ESM.docx-0-Gene
Genes (12): SYVN1, CBL, LNX1, BARD1, SIRT2, PML, KAT5, SIRT6, SIRT1, MDM2, KAT2A, E2F1
